Paper: PMC9296070 (part 5 of 21)
Source: Rummagene, which extracts columns of genes from supplementary tables. Genes are given as human symbols even where the study used another organism, and not in the table's order.

Column: cd-21-0291_supplementary_table_4_suppst4.xlsx-BrMET019-1-Ensembl_Gene_ID; cd-21-0291_supplementary_table_4_suppst4.xlsx-BrMET019-1-Gene_Name
Caption: Click here for additional data file
Genes (382): TRABD2B, MYRIP, PACRG, CFAP47, PTK2, KCNJ3, GPAM, COL5A1, SIM1, ROCK1, PDLIM1, PRLR, PPFIA2, PTPRM, DNAH8, MYB, CEBPE, SPATA31D3, AHRR, MAP3K19, MAGEC2, SLC17A1, THAP1, STARD8, SCN2A, PGM1, BRD8, TP53, DYNC2H1, ACTN2, OTOF, CTNNB1, KIAA1671, CYP2F1, NSMAF, DAAM2, OR10G8, MPO, ITIH5, EEA1, RCN1, NRK, OR6C65, NOS1, KCNH2, DCC, PDE10A, PIK3CA, MANSC1, GOT1L1, SPATA31D4, SHBG, MMP16, PRND, PIK3AP1, SLC1A6, XDH, GPR137C, MYO16, CCDC141, FXYD4, ING4, ZBTB7C, ST8SIA3, CHRNA6, FMNL1, CHD7, SSX2IP, SBSPON, AICDA, PADI1, OR4C46, FOXRED1, EZR, POTEI, FBN3, STAB2, XIRP2, SERPINE3, ZFR, TAAR9, LRRIQ1, SLC6A16, DAGLA, DCHS1, SEMA5B, SLC35F3, HECA, PGK2, SLC22A25, PPP1R26, PCSK7, DOP1B, NES, DLK1, PAX4, SCN5A, RSPH6A, DSG3, EP400, LILRB2, TFIP11, TRIM9, PLEKHN1, PCDH8, TNNC1, SLAIN2, MYH6, DMD, TUBA3C, GPR83, FRY, KRT4, ZIC5, KCNH5, IRX4, COA8, FYB1, CAPN9, STC1, LAMA1, VCAN, ADRA1D, UBA6, DUSP4, IL36A, OR10K1, ADAM7, RGPD4, PDGFRA, IGFN1, EPHB2, SVOPL, NLRP6, C2orf66, SCN1A, MOCS3, SIGLEC8, NLRP2, HTR5A, GDF10, GRIN2B, TRPS1, ADAM19, TOP3B, GIPC3, RIF1, F11R, SI, TRPC3, PCDH9, LRFN5, IL5RA, SEL1L2, CWF19L1, F13B, UTP20, PARD3B, CACNA1E, ATP5MC3, SLFNL1, DNAI4, LTBP1, KANK4, ZNF536, PDZD8, UBE4B, LHFPL1, RIMBP3B, TRPM8, MTOR, DCLRE1B, MORC1, PTH2R, SRRM4, FN1, OR6K3, SPAG17, HTR1D, HOXA4, SPTB, POU3F3, PRAMEF11, LRRC55, ABCG4, RBP3, LCT, MBTPS1, CTAGE9, CRIPTO, SUPV3L1, TBC1D8B, CCDC6, GPRC6A, ATM, TRPC5, DRP2, OR11H6, UROC1, GPR21, PLCZ1, IFI44, CD84, REXO5, KLK2, GLI1, BHLHE22, SLC8A3, SHPRH, KCNIP3, SIGLEC9, C4orf33, COPS7A, COL19A1, RECQL4, LSR, ZNF804A, BORA, ABCA13, LRRK2, PXDNL, ERO1A, MYBPC1, C1QTNF4, C6orf118, SMARCA5, SFI1, VWA3B, SLC4A4, NTRK1, HJURP, PAXBP1, HEPACAM, API5, COL6A5, SRL, AXDND1, RIMBP3C, ZHX1, WDFY4, ARHGEF17, LGSN, KCNH3, RIMBP3, COL4A1, SYCP1, CFTR, ARHGAP32, TPH2, ZNF98, BCL9L, BPIFB1, COL7A1, NEXMIF, HRG, GPR78, POLR1A, CACNA1C, DGKB, SORL1, H4C8, CGB3, MBOAT4, MYBPH, COL12A1, GBP4, SREK1, KLK6, MPHOSPH8, TECTA, TYMS, TDRD3, POTEC, OR5AS1, ARHGEF11, POTEM, SCN8A, CGB1, ZNF682, CSPG4, MYCBP2, HDAC9, DYNC1I1, OR2W3, BPIFB2, ADAM32, SERPINA12, GBP6, HOXA13, ARHGAP18, NBEA, GREB1, MROH2B, CDK15, NBAS, IPO8, ANXA11, NOC3L, BSG, DNAJC10, RNASEH2A, QSOX1, OR4N2, ATG4D, TPTE, PRKAG2, ADAMTS6, C1orf198, AKAP6, FAM47C, TXNRD3, CEP57L1, CLIP4, NFATC1, ERBB4, CD163, PCDHGA7, HKDC1, SYT15, ISLR2, PLXND1, SIAH3, MIB1, REG3G, DPP4, MED13, SCN3A, ZSWIM2, FER1L6, IVD, GGT1, GLP1R, SIRPB1, TNFRSF11A, RHBDL3, TM9SF2, EPC1, ALPK1, FAM171B, LRRTM4, DHX36, AMMECR1L, LRRC34, TMEM72, RGS7, ISM2, EYS, PCDHA13, CDK11A, ITGA4, TAF1A, MSRB3, FBN2, DNAH9, KIF18B, MAGI3, MYT1L, ZNF560, AGRN, FBXO44, MID2, MRGPRF, MAML2, HJV, CTSE, ZNF492, ZSWIM3, ATOSB, GABRG1, BTF3L4, RABGEF1, DACT1, L3MBTL3, OR8K5, LIPI, DCAF8L1, SLC17A5, VIPR2, GATA6, AMBRA1, BPHL, ARFGEF3

Column: cd-21-0291_supplementary_table_4_suppst4.xlsx-BrMET019-2-Ensembl_Gene_ID; cd-21-0291_supplementary_table_4_suppst4.xlsx-BrMET019-2-Gene_Name
Caption: Click here for additional data file
Genes (386): COL5A1, SLC6A16, CDK11A, ISM2, SYCP1, IL36A, REG3G, TNFRSF11A, CRIPTO, LRFN5, GDF10, GPAM, FRY, RHBDL3, PCDHA13, NLRP2, OR10C1, ARHGEF17, FYB1, EPC1, RCN1, SCN3A, KIF18B, C1orf198, ATOSB, RECQL4, MAP3K19, RIMBP3, SERPINA12, C2orf66, IRX4, FXYD4, GPRC6A, FMNL1, PTPRM, DNAH8, SRRM4, GPR137C, SERPINE3, TMEM72, HOXA4, STAB2, MED13, EEA1, ARHGAP18, API5, SIGLEC9, SCN1A, PLEKHN1, MROH2B, ATM, ZSWIM3, XIRP2, ADAM32, CEP57L1, ATG4D, BPIFB1, PCDH9, HECA, GRIN2B, MMP16, KCNH3, IVD, TAAR9, POTEM, HJV, HOXA13, UTP20, TAF1A, DCLRE1B, KLK6, CFAP47, MYBPC1, RBP3, DYNC1I1, MBTPS1, LTBP1, DSG3, GPR83, MAGEC2, FAM171B, IPO8, DACT1, EYS, VWA3B, F13B, PDZD8, XDH, SPAG17, ERO1A, HEPACAM, MRGPRF, CTAGE9, NRK, IL5RA, REXO5, GATA6, CGB3, ZNF492, ZFR, UBA6, SUPV3L1, PTH2R, TYMS, AMBRA1, MBOAT4, SCN5A, CEBPE, ZHX1, ITIH5, SRL, DRP2, MYCBP2, CCDC141, PACRG, PRLR, ZIC5, PIK3CA, LSR, OR6K3, ZNF536, CFTR, RIMBP3C, PAX4, COPS7A, DAAM2, LHFPL1, CHRNA6, COL7A1, TFIP11, LRRC55, MAML2, ZSWIM2, FBN2, RIMBP3B, HJURP, HTR1D, ATP5MC3, MYT1L, NBEA, ABCG4, NOS1, DAGLA, SSX2IP, PDLIM1, POTEC, GABRG3, DLK1, CACNA1C, IFI44, MYB, BTF3L4, AICDA, CACNA1E, PCDH8, SCN8A, TRIM9, TRPC3, SIAH3, TUBA3C, NSMAF, PGM1, RSPH6A, ARFGEF3, DYNC2H1, TPH2, COL4A1, MPHOSPH8, ERBB4, IGFN1, SLAIN2, KIAA1671, POU3F3, CDK15, F11R, OR4N2, C6orf118, BPHL, FBN3, NFATC1, PARD3B, EPHB2, SLFNL1, AHRR, PADI1, TP53, MMP26, LRRIQ1, GOT1L1, HDAC9, RNASEH2A, PAXBP1, TPTE, NBAS, VIPR2, ZBTB7C, ANXA11, SBSPON, GABRG1, OR8K5, GBP4, DOP1B, LGSN, SPTB, SFI1, ROCK1, PLCZ1, AGRN, PIK3AP1, BHLHE22, NRAP, OR11H6, RABGEF1, LRRK2, SIRPB1, STC1, ACTN2, MSRB3, SPATA31D3, LRRC34, LAMA1, SIGLEC8, BSG, FBXO44, PDGFRA, ABCA13, COL19A1, GPR78, TRPM8, UBE4B, MPO, GGT1, OR10K1, SMARCA5, DUSP4, TECTA, ARHGAP32, HKDC1, DNAJC10, UACA, PDE10A, PCDHGA7, ZNF804A, MORC1, SPATA31D4, SLC22A25, CSPG4, L3MBTL3, BCL9L, PKP1, NLRP6, DNAI4, C4orf33, SLC4A4, COL12A1, MAGI3, SHBG, PRND, KCNJ3, OR6C65, DCAF8L1, OTOF, CCDC6, KCNH5, OR4C46, FN1, CHD7, KLK2, DMD, ADAMTS6, GREB1, SLC17A5, CGB1, CLIP4, CTNNB1, SLC35F3, SEMA5B, VCAN, TRPS1, MYBPH, PPFIA2, STARD8, DGKB, ITGA4, NTRK1, BORA, MYH6, SEL1L2, KCNH2, CD163, TOP3B, ING4, ADRA1D, AKAP6, POLR1A, QSOX1, H4C8, RIF1, DCC, PGK2, PLXND1, ARHGEF40, ST8SIA3, ALPK1, NOC3L, OR5AS1, FOXRED1, AXDND1, MANSC1, PXDNL, GLI1, PLCB2, THAP1, TNNC1, SHPRH, SCN2A, COL6A5, NES, TRPC5, MID2, COA8, DNAH9, CD84, AMMECR1L, GBP6, PCSK7, PPP1R26, FER1L6, HRG, CYP2F1, MYRIP, TBC1D8B, LCT, DHX36, ADAM19, EP400, ZNF98, CTSE, ZNF560, POTEI, TM9SF2, SREK1, ARHGEF11, TDRD3, RGS7, GLP1R, MTOR, SORL1, SLC8A3, KCNIP3, LIPI, OR10G8, DCHS1, ADAM7, OR2W3, BRD8, MAP2, TRABD2B, GIPC3, TXNRD3, LRRTM4, MYO16, CAPN9, SYT15, GPR21, KANK4, ZNF682, SLC1A6, LILRB2, BPIFB2, NEXMIF, KRT4, PRAMEF11, PRKAG2, DPP4, SVOPL, CWF19L1, WDFY4, PTK2, ISLR2, SIM1, RGPD4, MOCS3, HTR5A, EZR, UROC1

Column: cd-21-0291_supplementary_table_4_suppst4.xlsx-BrMET019-3-Ensembl_Gene_ID; cd-21-0291_supplementary_table_4_suppst4.xlsx-BrMET019-3-Gene_Name
Caption: Click here for additional data file
Genes (382): PLEKHN1, PCDH9, DHX36, OR10G8, ZBTB7C, BPHL, FER1L6, ADAM19, SIGLEC9, KCNIP3, ATOSB, SPATA31D4, LRRTM4, TRIM9, SPATA31D3, RIMBP3, FN1, ERO1A, IL36A, DCHS1, GPR137C, SEMA5B, CWF19L1, KCNH5, AMBRA1, PARP4, API5, AXDND1, FAM171B, GPR78, ZSWIM2, DCC, FBN2, F13B, DNAI4, EPC1, HOXA13, AICDA, PDZD8, ARHGAP32, CFTR, MED13, SLC22A25, SBSPON, NLRP6, FMNL1, FOXRED1, SLC35F3, ABCG4, MAGI3, CFAP47, KIF18B, UROC1, RNASEH2A, TNFRSF11A, ZIC5, HEPACAM, CRIPTO, NFATC1, ZNF98, MAML2, MYH6, MROH2B, KIAA1671, ING4, ANXA11, F11R, SMARCA5, IFI44, HECA, NLRP2, HOXA4, IL5RA, ZHX1, SSX2IP, KLK6, TP53, SRRM4, CACNA1C, OR8K5, TM9SF2, PAXBP1, NEXMIF, STARD8, KRT4, GLP1R, TDRD3, CDK15, CDK11A, PDE10A, XDH, PRND, BPIFB1, RECQL4, MAGEC2, SCN2A, DNAJC10, MIB1, CCDC6, DPP4, DNAH8, MBTPS1, SCN5A, MPO, SLAIN2, FXYD4, NBEA, DLK1, C2orf66, RBP3, SERPINA12, KCNH2, MYBPC1, AMMECR1L, TAAR9, C4orf33, CEP57L1, HTR5A, GATA6, BSG, PAX4, CCDC141, ZNF804A, ZNF492, SLC4A4, EZR, MSRB3, IRX4, ALPK1, OR4C46, ZFR, GBP4, DMD, SLFNL1, PRKAG2, LRRIQ1, TFIP11, NSMAF, ZNF536, RIMBP3B, ATG4D, RGPD4, DSG3, EYS, CD84, RCN1, MANSC1, GPR83, TXNRD3, XIRP2, MYRIP, ARHGEF11, DACT1, POLR1A, LRFN5, REXO5, SEL1L2, TPTE, SHPRH, C6orf118, ACTN2, ARFGEF3, OR6Q1, CD163, L3MBTL3, DYNC1I1, COL19A1, ZNF347, MRGPRF, BTF3L4, EP400, ITGA4, PGM1, CGB1, COL7A1, DAAM2, ISM2, H4C8, RHBDL3, MID2, GGT1, IGFN1, SYT15, LRRK2, HRG, SYCP1, SHBG, PACRG, ADAM32, GPR21, LIPI, DGKB, FBN3, COPS7A, RIMBP3C, HJURP, BCL9L, TRPC3, DYNC2H1, LILRB2, PIK3AP1, QSOX1, TRPC5, MORC1, CSPG4, DCLRE1B, MYCBP2, HKDC1, ADAM7, CACNA1E, GDF10, SIGLEC8, MYT1L, PDGFRA, PCSK7, PCDHGA7, CEBPE, OR10K1, SLC8A3, SERPINE3, SPAG17, MYBPH, DUSP4, DOP1B, USP30, KCNJ3, GABRG1, UBE4B, DCAF8L1, TECTA, PXDNL, VWA3B, KANK4, OR5AS1, SIRPB1, BHLHE22, COL5A1, MBOAT4, CHD7, POTEG, STAB2, DAGLA, OR6C65, BPIFB2, MPHOSPH8, TOP3B, SCN3A, LSR, SPTB, LRRC55, MMP16, KLK2, CAPN9, SCN8A, GBP6, LGSN, MAP3K19, FRY, VIPR2, AHRR, ADAMTS6, TRABD2B, PRLR, SLC1A6, OTOF, WDFY4, PARD3B, OR2W3, UBA6, HDAC9, SUPV3L1, PTK2, GLI1, SCN1A, ADRA1D, RABGEF1, PLCZ1, FAM47C, BORA, FBXO44, MYB, CTAGE9, POTEM, SVOPL, OR4N2, SIM1, ARHGAP18, TMEM72, AKAP6, ISLR2, PADI1, VCAN, IVD, COA8, GREB1, RSPH6A, PCDHA13, LRRC34, COL12A1, NBAS, RIF1, SREK1, CHRNA6, FYB1, LAMA1, DPP8, PPP1R26, COL4A1, GOT1L1, DRP2, STC1, ITIH5, PRAMEF11, PGK2, POU3F3, IPO8, GPRC6A, C1orf198, PDLIM1, MYO16, COL6A5, NES, TRPM8, TYMS, SLC17A5, LCT, BRD8, PCDH8, ROCK1, NOC3L, ARHGEF17, OR6K3, GIPC3, NTRK1, RGS7, OR11H6, ERBB4, PTH2R, PLXND1, AGRN, PTPRM, TAF1A, SORL1, SFI1, MTOR, SRL, ABCA13, POTEC, TRPS1, EPHB2, KCNH3, GRIN2B, CTNNB1, TUBA3C, CLIP4, ATP5MC3, ST8SIA3, GPAM, PPFIA2, UTP20, PIK3CA, ZSWIM3, CYP2F1, SIAH3, HJV, CTSE, ZNF682, MOCS3, TPH2, ATM, EEA1, TNNC1, ITPR3, LHFPL1, HTR1D, LTBP1, POTEI, DNAH9, TBC1D8B, SLC6A16, ZNF560, THAP1

Column: cd-21-0291_supplementary_table_4_suppst4.xlsx-BrMET023-1-Ensembl_Gene_ID
Caption: Click here for additional data file
Genes (133): RELA, OR5I1, GRID1, LMO7, ZNF782, PIGU, FBN3, PPM1L, NEXMIF, AGTPBP1, RANBP10, ZIM3, ANKRD36C, PFDN2, RAB3GAP2, ACBD3, RNF213, LAMA3, ARFGAP1, TENT4A, BIRC6, CCDC90B, SH2D4A, HLA-DPB1, MLKL, ARHGAP36, EGF, CCT8L2, GOT1L1, USP36, PCCA, ZC3HAV1, RLN3, IBSP, OR7D2, TSPEAR, COL8A2, MTMR4, VAX2, JAM3, TGM4, BNIPL, LCOR, IL11RA, EIF2AK4, KLHL20, ZNF479, FBXO27, CEP290, TRAK1, GRID2, CA10, SMC4, FHOD3, MMRN1, RASGRP2, TRIM7, SIGLEC1, ATIC, HOXB1, SETD1A, RPS27A, ZSWIM8, QTRT2, NPRL2, FILIP1, MBOAT1, WDR6, TUBB3, PDE3A, ERLEC1, MYH15, CSF3, RNF133, CDKN2A, HCN4, ABCA8, COL25A1, GALR1, TP53, ZNF462, TTN, VPS45, PCNX1, GARS1, CD276, ALB, IL17RC, DST, CHL1, ZFAND4, KCNK12, ARHGAP22, TBX20, ELMO1, FREM2, UBL5, DPPA4, CLDN10, OSBP, CSTF2T, OPN1SW, EFR3A, MTSS2, TCEA2, POM121, PCM1, GPR25, NRCAM, RPL10A, BGLAP, CSMD2, ZKSCAN5, PNLDC1, E2F7, RGR, PTPN18, PLCL1, OTP, SEC14L1, UGT2B7, KIF20A, DNTTIP1, SSUH2, HSF2, TYW1, GLYR1, TRIM49D1, PCDHGA6, GSPT2, OR52A5, CSHL1, CD244

Column: cd-21-0291_supplementary_table_4_suppst4.xlsx-BrMET023-1-Gene_Name
Caption: Click here for additional data file
Genes (132): CCT8L2, NPRL2, EFR3A, KIF20A, FREM2, OR5I1, FBXO27, PCNX1, CHL1, RPL10A, DST, WDR6, VAX2, SH2D4A, RAB3GAP2, ELMO1, CCDC90B, RGR, MTSS2, ZNF462, ZSWIM8, SETD1A, OR52A5, CSHL1, TRAK1, ZFAND4, GRID1, ABCA8, BNIPL, CDKN2A, KLHL20, HOXB1, MYH15, MLKL, ACBD3, CSF3, GLYR1, JAM3, TCEA2, PCM1, HSF2, MMRN1, PCDHGA6, OSBP, USP36, TSPEAR, LMO7, NEXMIF, DNTTIP1, TYW1, TTN, EIF2AK4, BGLAP, TGM4, ZNF479, ZC3HAV1, FBN3, RNF133, OR7D2, ANKRD36C, OPN1SW, GSPT2, IBSP, ALB, HCN4, IL17RC, TP53, PTPN18, KCNK12, GOT1L1, BIRC6, ARFGAP1, RASGRP2, ZKSCAN5, UBL5, EGF, FILIP1, E2F7, FHOD3, CSMD2, CD244, NRCAM, ZNF782, TRIM7, ERLEC1, LAMA3, CSTF2T, SEC14L1, QTRT2, LCOR, MTMR4, PNLDC1, HLA-DPB1, SSUH2, VPS45, SMC4, PIGU, RLN3, PPM1L, ZIM3, TUBB3, SIGLEC1, ATIC, CA10, TBX20, PCCA, CEP290, RPS27A, PFDN2, POM121, GRID2, DPPA4, IL11RA, OTP, TRIM49D1, RANBP10, PLCL1, COL25A1, MBOAT1, ARHGAP36, RNF213, COL8A2, UGT2B7, TENT4A, PDE3A, ARHGAP22, RELA, CLDN10, GALR1, AGTPBP1, CD276, GPR25

Column: cd-21-0291_supplementary_table_4_suppst4.xlsx-BrMET023-2-Ensembl_Gene_ID
Caption: Click here for additional data file
Genes (137): TRAK1, TRIM49D1, ZNF462, DNTTIP1, MMRN1, RLN3, ZIM3, ARFGAP1, ATIC, TRIM7, RASGRP2, AGTPBP1, CA10, HOXB1, KLHL20, KIF20A, TENT4A, NEXMIF, RPS27A, CDKN2A, OPN1SW, BGLAP, VAX2, PCDHGA6, PFDN2, MLKL, FUOM, MTSS2, VPS45, ERLEC1, BNIPL, IL17RC, FBXO27, WDR6, HLA-DPB1, HS3ST6, POM121, OSBP, TTN, FBN3, CSHL1, CD244, GPR6, MBOAT1, CEP290, TSPEAR, CSMD2, RNF133, GOT1L1, PCCA, RAB3GAP2, TBX20, TUBB3, PCM1, SETD1A, RANBP10, SIGLEC1, GARS1, GALR1, OR5I1, BIRC6, RGPD3, RNF213, EFR3A, USP6NL, ANKRD36C, ARHGAP36, RELA, OR7D2, SMC4, RGR, TP53, GSPT2, MYH15, GPR25, PCNX1, H3C8, GRID2, COL25A1, PPM1L, HMCN1, ACBD3, CSTF2T, TCEA2, CCT8L2, TGM4, UGT2B7, ZNF479, PIGU, ALB, ZSWIM8, UBL5, ELMO1, OR52A5, CD276, ZFAND4, FHOD3, LCOR, ABCA8, EIF2AK4, DPPA4, PTPN18, ESRRG, NRCAM, PLCL1, SSUH2, ANKRD10, LMO7, QTRT2, LAMA3, PNLDC1, ZKSCAN5, LCN1, GRID1, DST, USP36, ADGRA3, ZC3HAV1, ZNF782, TYW1, FILIP1, SEC14L1, KCNK12, PDE3A, MTMR4, COL8A2, GLYR1, CSF3, RPL10A, ARHGAP22, IBSP, NPRL2, DOCK10, GLIPR1L1, EGF, HCN4, E2F7

Column: cd-21-0291_supplementary_table_4_suppst4.xlsx-BrMET023-2-Gene_Name
Caption: Click here for additional data file
Genes (136): USP6NL, CD276, DNTTIP1, CEP290, BGLAP, ZNF782, NEXMIF, BNIPL, ACBD3, MLKL, CA10, GPR6, ZFAND4, EFR3A, RGR, GLIPR1L1, KIF20A, SMC4, PDE3A, MTSS2, TRAK1, TSPEAR, FUOM, FBN3, TRIM7, MTMR4, HS3ST6, KLHL20, HMCN1, POM121, GSPT2, OR5I1, SETD1A, ATIC, CSHL1, GLYR1, ZC3HAV1, ARHGAP22, GRID1, ALB, ADGRA3, TRIM49D1, ANKRD36C, LMO7, ARHGAP36, TGM4, TP53, ANKRD10, IBSP, OPN1SW, ESRRG, NPRL2, PCNX1, EGF, AGTPBP1, RASGRP2, DPPA4, TTN, BIRC6, PLCL1, RLN3, UGT2B7, GPR25, TUBB3, VAX2, ABCA8, PIGU, DOCK10, DST, PCCA, NRCAM, RELA, TYW1, TENT4A, ARFGAP1, CSTF2T, LCOR, RAB3GAP2, LCN1, HCN4, ERLEC1, WDR6, MMRN1, FILIP1, H3C8, COL8A2, VPS45, FBXO27, PPM1L, TBX20, SSUH2, KCNK12, PCDHGA6, RNF133, RNF213, MBOAT1, SEC14L1, ZNF462, GALR1, OR7D2, ZKSCAN5, USP36, RPS27A, PNLDC1, FHOD3, GRID2, IL17RC, UBL5, OSBP, TCEA2, RANBP10, CD244, LAMA3, CDKN2A, SIGLEC1, E2F7, MYH15, RPL10A, RGPD3, CSF3, ZIM3, OR52A5, HOXB1, PFDN2, PCM1, QTRT2, PTPN18, ZSWIM8, COL25A1, ELMO1, ZNF479, CSMD2, EIF2AK4, GOT1L1, CCT8L2, HLA-DPB1

Column: cd-21-0291_supplementary_table_4_suppst4.xlsx-BrMET023-3-Ensembl_Gene_ID
Caption: Click here for additional data file
Genes (133): SEC14L1, FBXO27, GRID1, KLHL20, TRIM49D1, RELA, PDE3A, TP53, BNIPL, RLN3, LCN1, GSPT2, CD276, AGTPBP1, KIF20A, VPS45, GOT1L1, TBX20, ZSWIM8, UBR5, PCDHGA6, CD244, PRICKLE1, RANBP10, PFDN2, ARHGAP22, GRID2, MBOAT1, COL25A1, ABCA5, CSTF2T, CDKN2A, BGLAP, NPRL2, ALB, ELMO1, EIF2AK4, DST, PIK3AP1, WDR6, RGR, GARS1, RNF133, HMCN1, NEXMIF, QTRT2, CSHL1, OSBP, PTPN14, ERLEC1, PCM1, ARHGAP36, IBSP, RAB3GAP2, GALR1, IL17RC, RPS27A, OR5I1, MYH15, MMRN1, DPPA4, OR52A5, E2F7, PTPN18, DOCK10, PCNX1, RNF213, CA10, SSUH2, SIGLEC1, RPL10A, RASGRP2, ZNF462, ZFAND4, EFR3A, OPN1SW, EMSY, LMO7, GLYR1, PCDH15, PRDM15, TUBB3, MTSS2, SMC4, FBN3, ZNF479, COL8A2, ZNF782, PPM1L, CSF3, TSPEAR, PLCL1, PCCA, TGM4, EGF, POM121, ATIC, TENT4A, CSMD2, KCNK12, ANKRD36C, GPR25, MLKL, TTN, DNTTIP1, CCT8L2, ENGASE, USP36, UGT2B7, TRIM7, PNLDC1, LCOR, UBL5, ARFGAP1, HOXB1, TCEA2, NRCAM, FHOD3, ZIM3, ABCA8, FILIP1, BIRC6, TTC8, ZC3HAV1, HCN4, VAX2, THADA, OR7D2, ESRRG, LAMA3, ACBD3, CEP290, SETD1A

Column: cd-21-0291_supplementary_table_4_suppst4.xlsx-BrMET023-3-Gene_Name
Caption: Click here for additional data file
Genes (132): SMC4, PCDH15, GRID1, BGLAP, VPS45, OR5I1, ERLEC1, TSPEAR, FBXO27, CSMD2, USP36, CEP290, PCM1, DPPA4, PTPN14, LAMA3, ATIC, LMO7, TBX20, ARHGAP36, AGTPBP1, ELMO1, CD244, SEC14L1, PTPN18, THADA, CCT8L2, VAX2, DNTTIP1, HMCN1, WDR6, COL25A1, PFDN2, LCOR, UGT2B7, ZNF462, GPR25, NEXMIF, SETD1A, ZNF479, NPRL2, PLCL1, TGM4, IL17RC, PPM1L, ABCA5, PNLDC1, RPS27A, TRIM7, RNF133, DOCK10, ZC3HAV1, TRIM49D1, ZSWIM8, ENGASE, ZIM3, EMSY, MYH15, KLHL20, IBSP, TENT4A, CSF3, ZFAND4, PCCA, PRICKLE1, HCN4, MTSS2, CA10, TCEA2, GALR1, CD276, CDKN2A, COL8A2, RNF213, BNIPL, ARHGAP22, SSUH2, GSPT2, KCNK12, OR7D2, MLKL, FBN3, ARFGAP1, OR52A5, EFR3A, RPL10A, ABCA8, EIF2AK4, MBOAT1, RASGRP2, GLYR1, DST, POM121, ZNF782, RAB3GAP2, E2F7, MMRN1, NRCAM, PCDHGA6, PDE3A, RGR, KIF20A, PRDM15, UBL5, TP53, ANKRD36C, OSBP, EGF, PIK3AP1, ESRRG, RANBP10, PCNX1, BIRC6, LCN1, ALB, ACBD3, TTN, TTC8, OPN1SW, CSTF2T, CSHL1, GRID2, UBR5, FHOD3, FILIP1, RLN3, GOT1L1, TUBB3, HOXB1, SIGLEC1, QTRT2, RELA

Column: cd-21-0291_supplementary_table_4_suppst4.xlsx-BrMET024-1-Ensembl_Gene_ID
Caption: Click here for additional data file
Genes (411): GIT2, CD93, APOB, CLTC, KANK4, NSUN3, DOCK3, CHRNB2, CCDC40, COL12A1, MSMP, ITGAV, ADAMTS17, FOXD4, SNX20, SGSM2, MST1R, PLCB4, SMC1A, KIR2DL3, EXOC4, WDR91, ILF2, GDF5, KIF21A, HOXB13, ALDH1L1, LRCH3, TSHZ3, CDH23, KRTCAP2, KIF21B, SLC45A4, CCNB3, SNX18, NXF2B, TEKT4, PHKB, ARID1B, TOMM20, SLITRK5, PUDP, ATAD3A, MMP24, PITRM1, SLC25A20, CHST2, BRINP3, FUS, IL17RC, ABCB8, BRI3, GATA3, OR4N5, ZNF124, FBN1, MAD1L1, FRMD4A, ELAPOR1, LBP, CLHC1, CCNYL1, SLC39A11, KCNQ2, GANAB, ZP2, OR52E8, SSX2IP, OR52B6, ITIH5, MZF1, SGCZ, LSS, UGGT1, ZNF417, CBL, ZNF547, MLXIP, COL27A1, PLCE1, ACOT1, NID2, KIR2DL1, PCBP3, ORMDL1, ZNF594, DLG3, SERPINA9, HMCN1, UQCR10, LTN1, SPTBN4, SHISA2, COL4A3, CCM2L, POGZ, GARIN3, PCNT, CDH13, ITIH1, MYO1E, DST, SPRYD3, SYT9, ZNF438, PYCR3, MICALL2, WDR3, DDX25, SLC45A3, TGFBI, SLIT3, HIP1R, CABIN1, METTL27, PDE6A, TLL1, TMCC2, FOXA2, SAP30, PKHD1, MED12L, HIC2, MICALL1, NCAN, DPYSL4, GPR183, MAPK6, ERAL1, MTMR12, WDR36, PRICKLE4, GPR6, CD300LF, CATSPERE, RNF31, RNFT1, ZFP3, TSPAN6, CCIN, ADGRB1, LAS1L, PKD1, NUPR1, KIAA1328, SLC8A3, NLRP9, MS4A6E, STRADB, BTN3A2, H2AC20, CDYL2, CRELD1, TIMD4, AMMECR1L, DRC11, CITED4, PHACTR2, C1QL1, CABP1, RRP8, ARAP3, FKBP14, AHCTF1, FRMPD2, CNGB3, PLXNB1, DMRT2, ADGRF1, ADRB1, RTN4R, ZNF112, LMOD3, ZZEF1, KLF15, OR2M2, MROH1, SMG8, PTOV1, SNX6, RFX7, NGDN, SORT1, P3H2, POLI, SNCAIP, GMPS, OR10T2, ABCA10, SLC10A5, NXF2, OSMR, SLC2A3, MBD1, FBXW11, RCOR1, SYNE1, GHRHR, TMEM184B, RNF14, TMBIM6, IPO13, PCDHGB7, TTC14, MXRA7, NIPSNAP2, SCHIP1, ATRN, TPRA1, PPAT, PPP1R10, SLC6A15, HEATR5B, SMNDC1, SCN4A, WNK4, ZNF676, BCAR3, ZSCAN16, ZNF800, WDR72, HERPUD2, PLAGL1, ATP6V1G3, ARFGEF1, HOXB1, NPC1L1, SYNE2, NOP58, HECW2, SI, ZNF713, MRTFB, PAN2, CCAR1, SOX14, SGK3, CNPY4, SEMA4B, EIF2AK4, ADGRV1, FANCM, PTX3, HRNR, RBMXL2, ITGB1, ALPI, RIMBP3C, POTEF, PHYHD1, WNK1, KMT2C, TMEM156, GATA6, TAAR2, FCGBP, EPB42, SKIL, SIRT1, ABTB2, BBS4, MRE11, NAT16, MYO1D, COX8A, TRAPPC14, GEMIN5, SQLE, E2F3, LRP1B, ZMYND8, SPOUT1, ZBTB1, NSUN2, MTHFS, NBEAL2, BAZ2B, SLC60A2, EPPK1, EFHC2, SERPINA3, CPXM2, TAF3, RIPK2, ANKIB1, ANKHD1, NUP214, SLC35A5, PNO1, ERCC6, CHEK2, ITGAM, RANBP10, CLEC6A, IFT80, SPAG9, RIC1, PRDM1, RNF213, ARHGAP19, MZT2A, HEXIM2, MIA3, HCN1, ARPC4, CD1E, ZNF678, CDH10, ZNF791, CHD5, L3MBTL2, OLFML2B, NTRK3, PLA2G12A, ZFR, HERC3, RYR2, RNF10, FBXO24, CDHR2, PI4KB, SOX8, DAGLA, NUP93, TJP3, LRRTM1, PLA2G4F, TRAPPC8, AUP1, ARPC1A, RAG2, DND1, KCNC3, SPATS2L, HIPK2, CASKIN2, MALT1, DIDO1, TSC22D1, CDC7, WASHC2A, AGBL2, C12orf43, RIF1, APC, RIT1, FAM50B, MAGI1, ZFP37, PLXNA1, SOX30, TTC21A, MAFA, DRC5, EDEM3, SSB, RIMBP3B, GRIK1, RRP1, GPR161, LRRC23, RBFOX1, DCST2, SPG7, TECRL, ZNF175, DYNC1H1, NOS1AP, IKZF3, HNRNPLL, STAM, OR5A1, TMEM263, LY86, CA8, PCIF1, DCAF1, FANCD2, FXR1, UBE4B, TRUB2, DHX29, GAN, SENP6, PNKP, WDR54, TMUB2, ZNF469, ABCB11, SLFNL1, DNAJB12, NSF, U2AF1L4, MYLK, EHD1, SLC27A6, EGLN1, KMT2B, ZGRF1, ENPEP, MYBPC1, RIMBP3, SENP7, LRP2, VPS35L, APBB1, CAMK1D, CLTCL1, HSD17B3, TTC27, TRO

Column: cd-21-0291_supplementary_table_4_suppst4.xlsx-BrMET024-1-Gene_Name
Caption: Click here for additional data file
Genes (413): ALDH1L1, MROH1, CCAR1, MLXIP, SOX8, BAZ2B, SLC8A3, MAD1L1, ZNF175, MXRA7, PYCR3, CHD5, ADGRB1, DYNC1H1, ZNF791, NSUN2, ZNF124, ORMDL1, PUDP, CLTCL1, NLRP9, ITIH5, MST1R, NGDN, DOCK3, MICALL2, MAFA, PPP1R10, ITGAM, APOB, TMBIM6, DNAJB12, CLEC6A, C1QL1, ZNF800, SMC1A, SLC10A5, ZFP37, TSC22D1, GHRHR, ZNF438, PCBP3, SPAG9, COL12A1, ABCA10, ELAPOR1, SPG7, COL27A1, NBEAL2, SCN4A, VPS35L, IPO13, HSD17B3, CASKIN2, POLI, GPR161, SLC27A6, AUP1, GPR6, TMEM184B, TRO, TSHZ3, HIPK2, MYO1E, RBFOX1, HOXB13, SPRYD3, ZZEF1, GANAB, SLC60A2, ZNF678, KMT2B, AHCTF1, SORT1, FANCD2, U2AF1L4, FANCM, CDYL2, HNRNPLL, CD300LF, NOS1AP, WDR3, LSS, DAGLA, MICALL1, NCAN, ADGRV1, KIF21B, CLTC, FUS, EPPK1, TSPAN6, SAP30, SPATS2L, RRP1, CITED4, PNKP, EHD1, KIR2DL1, ATRN, HERC3, NXF2, TTC27, SLC45A3, KIAA1328, PLXNA1, CRELD1, CCIN, SGSM2, KMT2C, MSMP, NOP58, DDX25, SENP7, SSX2IP, RANBP10, ADRB1, HOXB1, MZF1, GARIN3, OR2M2, TMEM263, SOX14, NAT16, SYNE1, HRNR, NSUN3, HEXIM2, RIF1, GEMIN5, CDC7, CATSPERE, RNF14, ADGRF1, CCNB3, SYNE2, STAM, SGK3, FBN1, PAN2, CDH10, APBB1, ZNF112, LRP1B, TGFBI, SEMA4B, RNF10, CCM2L, MTMR12, SPTBN4, FBXO24, KANK4, GDF5, PLA2G12A, TIMD4, POGZ, HERPUD2, CHEK2, NUP214, MIA3, ATP6V1G3, DRC11, TRAPPC14, PI4KB, ABCB8, ANKHD1, TAAR2, RIMBP3C, ARPC4, RTN4R, FAM50B, UBE4B, OSMR, SI, CD1E, AGBL2, CNGB3, PHACTR2, OR52B6, TLL1, MYO1D, PLCE1, EPB42, PITRM1, ARAP3, FRMPD2, ZFR, ITGAV, CHRNB2, SLC35A5, COL4A3, GPR183, SMNDC1, CPXM2, PCIF1, PRDM1, LY86, TJP3, STRADB, TPRA1, WDR91, DRC5, RIT1, EFHC2, MALT1, ARID1B, IL17RC, SLC39A11, CLHC1, ARFGEF1, E2F3, LRP2, PLCB4, ZFP3, TRAPPC8, ZMYND8, EGLN1, RRP8, ATAD3A, RIMBP3, WNK1, HIC2, PRICKLE4, TTC14, H2AC20, CDH13, UGGT1, COX8A, APC, KLF15, ERAL1, BCAR3, ZNF713, KIR2DL3, OR4N5, MAGI1, ABCB11, LBP, ARPC1A, CABIN1, ADAMTS17, NIPSNAP2, ZGRF1, SKIL, DCAF1, TCEAL6, LTN1, PPAT, WDR54, CDHR2, UQCR10, ILF2, TEKT4, FXR1, BRINP3, TAF3, DLG3, ZSCAN16, ERCC6, LRRC23, PKD1, PTOV1, ZBTB1, PNO1, TTC21A, PDE6A, TOMM20, WDR36, FBXW11, FKBP14, RCOR1, FRMD4A, CDH23, IFT80, RNFT1, NUP93, SLC25A20, HIP1R, RFX7, L3MBTL2, GIT2, MRTFB, P3H2, PKHD1, LMOD3, MMP24, PLA2G4F, TRUB2, PLAGL1, MS4A6E, SPOUT1, PHYHD1, RBMXL2, SLC2A3, SLFNL1, SLIT3, LRCH3, HECW2, MAPK6, GATA6, ZNF676, SNX6, ZNF594, WDR72, GAN, MYBPC1, SHISA2, SNCAIP, ENPEP, RNF213, SERPINA9, CAMK1D, PTX3, ARHGAP19, SERPINA3, KCNQ2, SLC6A15, POTEF, DND1, FCGBP, FOXD4, DCST2, CNPY4, AMMECR1L, RIMBP3B, FOXA2, CA8, NTRK3, SYT9, CD93, ZP2, DIDO1, NXF2B, MBD1, TMEM156, HMCN1, SNX18, H3C2, ACOT1, GMPS, SNX20, SENP6, OR10T2, NUPR1, SCHIP1, BRI3, ANKIB1, SLITRK5, DHX29, ITIH1, PHKB, NPC1L1, EXOC4, OLFML2B, CABP1, ZNF417, WASHC2A, RAG2, CBL, LRRTM1, TMUB2, KCNC3, PCDHGB7, MYLK, ABTB2, SSB, PLXNB1, ITGB1, SIRT1, BBS4, EDEM3, ZNF469, OR5A1, MTHFS, NSF, CHST2, MED12L, RIPK2, SOX30, HEATR5B, SQLE, ALPI, DPYSL4, METTL27, PCNT, NID2, HCN1, TMCC2, BTN3A2, LAS1L, WNK4, DST, ZNF547, KRTCAP2, SGCZ, CCNYL1, TECRL, RIC1, MRE11, SMG8, GATA3, MZT2A, CCDC40, C12orf43, IKZF3, RNF31, GRIK1, DMRT2, RYR2, SLC45A4, KIF21A, OR52E8, EIF2AK4

Column: cd-21-0291_supplementary_table_4_suppst4.xlsx-BrMET024-2-Ensembl_Gene_ID
Caption: Click here for additional data file
Genes (379): KCNC3, CATSPERE, SEMA4B, GDF5, MICALL2, SLC39A11, AHCTF1, CDC7, DENND2A, FRMPD2, AUP1, WDR72, MALT1, PCIF1, ZNF438, SYT9, ZBTB1, AGBL2, LRP1B, UGGT1, BTN3A2, HERC3, ZNF713, MAPK6, PHACTR2, MRTFB, COX8A, FAH, GPR161, PLA2G12A, POTEF, GRIK1, LRRC2, PTOV1, PPAT, CDH23, MAGI1, KLF15, BCAR3, DND1, DYNC1H1, SCN4A, PTX3, SAMD14, SLITRK5, MXRA7, CCNYL1, MTMR12, SERPINA3, HEXIM2, GANAB, KRTCAP2, SLC10A5, SGK3, FOXD4, CA8, ZSCAN16, PNO1, TRUB2, BRINP3, PITRM1, DRC11, SLC60A2, NUP214, MPP7, MYLK, SPAG9, GIT2, MZF1, DHX29, SLFNL1, PTPRG, SGCZ, MLXIP, ARPC4, OR52B6, GATA3, TTC14, CD300LF, CHRNB2, GARIN3, BBS4, RNF213, SORT1, WDR3, OR2M2, NUP93, BRI3, KIR2DL3, DDX25, DOCK3, MTHFS, NXF2, FOXA2, PLCE1, KMT2C, RIMBP3C, TPRA1, ADGRV1, NID2, GPR6, TMEM263, RIT1, NPC1L1, METTL27, CPXM2, DAGLA, TAAR2, ZNF547, HERPUD2, NBEAL2, CLTCL1, MIA3, PRDM1, RNFT1, NXF2B, SYNE1, ZNF800, PRICKLE4, AMMECR1L, SOX14, LAMA5, RRP1, ERCC6, WDR91, BAZ2B, SLC45A4, C1QL1, ITIH5, TSPAN6, CASKIN2, ZNF594, CCNB3, SIRT1, OR10T2, PDE6A, RCOR1, SLIT3, TTC21A, UBE4B, CLTC, LSS, NOS1AP, GPR183, HIP1R, COL27A1, RBFOX1, ITIH1, LY86, NAT16, MICALL1, KIF21A, RAG2, GHRHR, MYBPC1, SYNE2, EFHC2, SNCAIP, TEKT4, WDR54, RIF1, CAMK1D, STRADB, CLHC1, HOXB1, FANCD2, KMT2B, SNX18, TSHZ3, PLCB4, MSMP, SNX20, TRAPPC14, PAN2, LRRC23, EXOC4, FRMD4A, EHD1, RRP8, DNAJB12, CD1E, PHYHD1, CLEC6A, NTRK3, VPS35L, ENPEP, SERPINA9, SLC6A15, LRCH3, HMCN1, HAVCR1, CD93, EIF2AK4, CDHR2, C12orf43, NGDN, LTN1, ALDH1L1, HOXB13, FBXW11, ERAL1, TGFBI, MBD1, HIPK2, IL17RC, OLFML2B, ITGAM, SOX1, SPOUT1, TOMM20, OR5A1, TAF3, RNF10, MMP24, SH3PXD2A, RAP1GAP2, KIAA1328, NCAN, GEMIN5, SLC45A3, HECW2, TMEM156, FKBP14, NSUN2, TMUB2, ATRN, APC, SLC8A3, SPRYD3, ZZEF1, SOX8, FAM50B, PNKP, CCAR1, MST1R, SI, ITGB1, SPATS2L, ZNF678, ARPP19, NUPR1, ARID1B, HIC2, TIMD4, SKIL, ZFR, TJP3, WNK4, E2F3, ANKRD22, TECRL, LMOD3, MAD1L1, CNGB3, FAM153A, ARFGEF1, GATA6, TRO, KIF21B, SMNDC1, SPG7, WDFY2, RNF14, PHKB, SLC25A20, SSX2IP, SAP30, CNPY4, ALPI, ADRB1, CCIN, CHEK2, ABCB11, CCM2L, SMC1A, TMBIM6, EDEM3, SLC2A3, CHST2, FBXO24, SPTBN4, FXR1, WNK1, KIR2DL1, U2AF1L4, PLAGL1, ADGRB1, PPP1R10, HRNR, MED12L, MYO1D, RYR2, NLRP9, MYO1E, ARAP3, RIMBP3B, COL4A3, SLC27A6, ZNF417, SLC9D1, SSB, IKZF3, CRELD1, FNDC10, TRAPPC8, EGLN1, APBB1, NIPSNAP2, CDH10, POLI, EPB42, MZT2A, SMG8, RNF31, SENP6, H2AC20, RBMXL2, FRRS1L, PLXNB1, ARHGAP19, NSUN3, IFT80, ATP6V1G3, KCNQ2, ARPC1A, FANCM, POGZ, CHD5, ZNF124, DCST2, GMPS, SENP7, PCNT, DIDO1, PUDP, TMCC2, MRE11, ADAMTS17, HEATR5B, P3H2, TLL1, RIC1, ZNF469, PI4KB, FBN1, HCN1, L3MBTL2, DCAF1, PKD1, RIMBP3, CDYL2, HNRNPLL, SIM2, ADGRF1, LAS1L, ORMDL1, PYCR3, CABIN1, FUS, SHISA2, WASHC2A, ELAPOR1, ABCB8, ZNF175, ABCA10, UQCR10, COL12A1, LRRTM1, ZFP37, ATAD3A, RFX7, DPYSL4, OSMR, TTC27, ZP2, ZMYND8, LBP, IPO13, SOX30

Column: cd-21-0291_supplementary_table_4_suppst4.xlsx-BrMET024-2-Gene_Name
Caption: Click here for additional data file
Genes (381): BCAR3, GATA6, ZNF800, H2AC20, SLC45A4, KMT2C, SIM2, TRAPPC8, SH3PXD2A, SLC45A3, CASKIN2, GANAB, SPTBN4, BTN3A2, NXF2B, DCAF1, ZBTB1, GPR161, SLC25A20, OR5A1, CDH23, ZNF713, GPR6, MSMP, SERPINA3, GARIN3, ARFGEF1, TAF3, CHST2, IPO13, ERAL1, EIF2AK4, FNDC10, ABCB11, FRMPD2, SLC60A2, DPYSL4, MALT1, WDR91, ADAMTS17, WNK1, SPG7, NID2, SKIL, DOCK3, RAG2, TTC21A, TMEM156, NAT16, CDC7, GPR183, KLF15, VPS35L, ARAP3, LRCH3, OR2M2, TMCC2, PTX3, FRMD4A, ZSCAN16, RIMBP3B, ARPP19, WDR54, ALPI, U2AF1L4, CCAR1, SGK3, HERC3, SOX14, SGCZ, ARPC1A, CD93, MTHFS, FOXA2, E2F3, PPAT, TECRL, SLC39A11, HAVCR1, CNGB3, RIC1, ZNF469, SMNDC1, FBXO24, MED12L, MPP7, NTRK3, ZZEF1, SNX18, ATP6V1G3, COX8A, CLHC1, CHEK2, PDE6A, CDH10, SSB, SEMA4B, SERPINA9, MYO1D, KCNC3, MXRA7, DDX25, AMMECR1L, PRICKLE4, GIT2, CAMK1D, PITRM1, HCN1, ALDH1L1, CCNYL1, TAAR2, NGDN, RIMBP3C, SPOUT1, RFX7, CATSPERE, FOXD4, CHRNB2, RRP8, CNPY4, MICALL2, PI4KB, NUPR1, AGBL2, GEMIN5, SI, LSS, SAP30, HNRNPLL, ZNF417, SIRT1, SORT1, CLTC, SSX2IP, TMUB2, SLFNL1, ZNF175, DNAJB12, C12orf43, UQCR10, POTEF, HOXB13, MIA3, CD1E, PHACTR2, TJP3, SLITRK5, PYCR3, EXOC4, CD300LF, EPB42, LAMA5, PHYHD1, OR52B6, SPAG9, DHX29, PRDM1, WDR3, SCN4A, LAS1L, NSUN2, HIPK2, MAGI1, MST1R, KMT2B, NLRP9, CCIN, FANCD2, ABCA10, RCOR1, UGGT1, MRE11, MICALL1, MTMR12, FXR1, HECW2, WNK4, WDFY2, RRP1, MBD1, NXF2, AUP1, IL17RC, MRTFB, ERCC6, RIT1, HEXIM2, MZF1, SLC10A5, CABIN1, NUP93, WDR72, COL27A1, KIAA1328, PLA2G12A, RYR2, ADGRB1, TIMD4, TRAPPC14, DAGLA, EDEM3, PLAGL1, SHISA2, ATRN, TPRA1, RNF31, PNKP, UBE4B, HERPUD2, TRO, NPC1L1, ZFR, PTOV1, RBFOX1, BRI3, MZT2A, HRNR, PKD1, KIR2DL1, OLFML2B, SLC8A3, SAMD14, ARHGAP19, PTPRG, ELAPOR1, CLEC6A, ARPC4, CDHR2, ENPEP, KIF21A, COL4A3, GDF5, LRRTM1, PAN2, ITIH5, FAM153A, PPP1R10, PCNT, SENP7, MYO1E, LRRC23, DRC11, MMP24, PLXNB1, SLC6A15, ADRB1, ARID1B, LTN1, HIC2, APBB1, FAM50B, TSHZ3, RIMBP3, MLXIP, RIF1, EHD1, SMG8, PLCE1, WASHC2A, ITGAM, CCM2L, SPATS2L, SPRYD3, CHD5, ORMDL1, FUS, TOMM20, SENP6, OR10T2, LMOD3, GRIK1, KCNQ2, CLTCL1, FBXW11, NUP214, FRRS1L, ZNF438, MYBPC1, MAPK6, CRELD1, TTC27, SMC1A, FBN1, SYNE1, SLC27A6, TSPAN6, OSMR, HEATR5B, ZNF124, GATA3, GHRHR, FKBP14, H3C2, DND1, BAZ2B, FAH, SOX30, P3H2, TGFBI, HMCN1, PCIF1, IKZF3, EFHC2, PLCB4, TEKT4, SYT9, TCEAL6, RBMXL2, PHKB, IFT80, STRADB, C1QL1, BRINP3, SLC9D1, METTL27, SOX1, GMPS, RNF10, KIF21B, POLI, ANKRD22, ADGRF1, LY86, ITIH1, RAP1GAP2, NIPSNAP2, CPXM2, MAD1L1, SLIT3, SLC2A3, NCAN, LRRC2, BBS4, ZNF678, SNX20, DIDO1, ZMYND8, TMBIM6, FANCM, DENND2A, ZNF547, RNF14, CCNB3, PUDP, RNFT1, ITGB1, LRP1B, SOX8, ZNF594, SNCAIP, NSUN3, TRUB2, AHCTF1, ABCB8, LBP, NBEAL2, RNF213, MYLK, NOS1AP, KRTCAP2, EGLN1, HOXB1, DCST2, ZP2, PNO1, TTC14, CDYL2, COL12A1, HIP1R, TMEM263, APC, CA8, ATAD3A, TLL1, L3MBTL2, ADGRV1, ZFP37, KIR2DL3, DYNC1H1, SYNE2, POGZ
